Paper: PMC8270965
Source: Rummagene, which extracts columns of genes from supplementary tables. Genes are given as human symbols even where the study used another organism, and not in the table's order.

Column: 41467_2021_24469_MOESM4_ESM.xlsx-Supplementary_Fig_1-Unnamed_1
Genes (9): FCN1 S100A8 PROK2 FFAR2 IL1R2 CXCR1 OMD S100A9 S100A12
